Gene lists read by software from the paper's tables and supplementary files (Rummagene). Names were converted to human gene symbols, whatever the organism studied; row order is not kept.

Genes (29): ACE, ACE2, AGTR1, ALB, B2M, BRD4, C3, CTNNB1, EGFR, HDAC4, HMOX1, ICAM1, IFNG, IL10, IL6, MME, MMP2, MMP9, MUC1, NFE2L2, NOS3, RAC1, REN, SMAD3, SNCA, TLR4, TNF, TRPV1, ZAP70
Column: JAMC2024-7967999.nxml-Table_4-Target_name

Paper: PMC11101260
